Paper: PMC2837017
Source: Rummagene, which extracts columns of genes from supplementary tables. Genes are given as human symbols even where the study used another organism, and not in the table's order.

Column: 1471-2350-11-16.nxml--Unnamed_0
Caption: risk, in the whole group and in the female group (figure 1). Haplotypes including rs**3**  Association of ESR1 haplotypes with hip fractures in women2-SNPCGTGCATA3-SNPGCGCCGCTGGCACCAGTACTA
Genes (7): FBN2, CTSG, PCYT1A, GCG, ITGA2B, GCA, TG
